Paper: PMC12309975
Gene lists read by software from the paper's tables and supplementary files (Rummagene). Names were converted to human gene symbols, whatever the organism studied; row order is not kept.

Column: po-9-e2300526.nxml-TABLE_4-Function
Genes (22): AR CDH1 CDKN2A CDKN2B CTNNB1 EP300 ERBB3 FAT1 GATA2 GATA3 H1-4 KLF2 MYC NF1 NRAS NTRK1 SETBP1 SMARCB1 SPEN TCF3 TP53 ZFHX4

Column: po-9-e2300526.nxml-TABLE_4-Gene
Genes (16): ALK APC ARID1A ATM B2M CSF3R FAS HRAS JAK3 NOTCH1 P2RY8 PIK3CD REL SF3B1 TBL1XR1 XPO1
